Source: Rummagene, which extracts columns of genes from supplementary tables. Genes are given as human symbols even where the study used another organism, and not in the table's order.

Genes (21): HLA-DPB1, HLA-C, HLA-DRB5, HLA-B, HLA-DOB, HLA-G, HLA-E, HLA-DMA, MICB, HLA-DRA, HLA-DPA1, MICA, HLA-DQA2, HLA-DMB, HLA-DQB1, HLA-DQB2, HLA-F, HLA-A, HLA-DOA, HLA-DRB1, HLA-DQA1
Column: 41439_2022_Article_226.nxml--HLA_gene_or_pseudogene_P
Caption: the HLA and HLA-like genes, 18 HLA class I genes (six protein-coding genes and 1**2**)  GRch38 MHC haplotype (PGF)s with HLA and MIC alleles, gene locations, and number of alleles at each gene locusHLA-FHLA-V [P]HLA-P [P]HLA-GHLA-H [P]HLA-T [P]HLA-K [P]HLA-U [P]HLA-AHLA-W [P]HLA-J [P]HLA-L [P]HLA-N [P]HLA-EHLA-CHLA-BHLA-S [P]MICAMICBHLA-DRAHLA-DRB5HLA-DRB1HLA-DQA1HLA-DQB1HLA-DQA2HLA-DQB2HLA-DOBHLA-DMBHLA-DMAHLA-DOAHLA-DPA1HLA-DPB1HLA-DPA2HLA-DPB2

Paper: PMC9772353
